Paper: PMC5933896
Source: Rummagene, which extracts columns of genes from supplementary tables. Genes are given as human symbols even where the study used another organism, and not in the table's order.

Column: bt-26-290.nxml--Gene
Caption: pathogenesis. The DGIdb integrates drug-gene interactions from 15 different sources (Wagner et al., 2016) (**Table 2**)  Drug-gene interaction database for candidate genesBCL2FPR1NR1H4TERTTNF
Genes (5): FPR1 BCL2 TERT TNF NR1H4
